Gene lists read by software from the paper's tables and supplementary files (Rummagene). Names were converted to human gene symbols, whatever the organism studied; row order is not kept.

Genes (14): IL4, NFYB, IL1B, IFNG, AR, FN1, FOS, MYC, SRC, TNF, AGT, ERBB2, LEP, BCL2
Column: bcr1745.nxml--Hub_gene

Paper: PMC2206718
